Paper: PMC9674677
Source: Rummagene, which extracts columns of genes from supplementary tables. Genes are given as human symbols even where the study used another organism, and not in the table's order.

Column: 41419_2022_5323_MOESM3_ESM.doc-4-Symbol
Caption: myeloid cells, were identified based on the expression of canonical gene markers (Figs. 1B, S**1A**)  Supplementary tables 1-9
Genes (25): DNM3, HACD1, MYOM2, LGALS1, SLC75A1, DUSP4, JPT1, TIGIT, PGM2L1, TOX, STAM, PLS3, KIR3DL2, CRIP2, TUBA1C, SESN3, SLF1, RTKN2, PCSK1N, CXCL13, PTHLH, KRT7, KLHL42, LGALS3, LMNA

Column: 41419_2022_5323_MOESM3_ESM.doc-5-Symbol
Caption: myeloid cells, were identified based on the expression of canonical gene markers (Figs. 1B, S**1A**)  Supplementary tables 1-9
Genes (16): GZMM, MGAT4A, ITGA4, SATB1, PDCD4, CD7, C1orf162, CD6, ACTN1, PLAC8, GSTP1, IFITM3, SH3YL1, KLF3, ABLIM1, PCED1B

Column: 41419_2022_5323_MOESM3_ESM.doc-6-gene
Caption: myeloid cells, were identified based on the expression of canonical gene markers (Figs. 1B, S**1A**)  Supplementary tables 1-9
Genes (35): AHI1, GPR174, TOX, HACD1, KLHL42, TCF7, CD84, LTB, CXCL13, TSHZ2, TIGIT, VMP1, RBPJ, CYTH1, SCG2, TRAF1, ITK, LAT, HDAC9, SFXN1, LIMD2, ITGB1, PGM2L1, TRAF3IP3, SESN3, PDE7B, SELL, IKZF2, INPP4B, CPM, RIPOR2, GIMAP7, ANKRD10, CCR7, DNM3

Column: 41419_2022_5323_MOESM3_ESM.doc-7-gene
Caption: myeloid cells, were identified based on the expression of canonical gene markers (Figs. 1B, S**1A**)  Supplementary tables 1-9
Genes (10): RGCC, CST7, GLUL, ACTN4, CXCR4, RGS1, CCL5, IFNG, CTSC, CTSW
